Paper: PMC11781173
Gene lists read by software from the paper's tables and supplementary files (Rummagene). Names were converted to human gene symbols, whatever the organism studied; row order is not kept.

Column: ijbsv21p1014.nxml-Table_1-Gene_name
Genes (8): BIN1 CTSD CTSE GRN NRBF2 PICALM PSEN1 SORL1
